Gene lists read by software from the paper's tables and supplementary files (Rummagene). Names were converted to human gene symbols, whatever the organism studied; row order is not kept.

Genes (14): ABCB1, CD160, CD74, EIF2AK2, GPR160, HERC6, HSP90AB1, ID3, IFI27, PCYOX1, PLSCR1, SCRN1, SHFL, SRBD1
Column: Table_1.xlsx-A-14_Candidate_biomarkers-Gene
Caption: the 70 and 37 probable biomarkers to arrive at 14 common biomarkers (Figure 2C; **Supplementary Table S1**)  Click here for additional data file

Paper: PMC9226453
